Gene lists read by software from the paper's tables and supplementary files (Rummagene). Names were converted to human gene symbols, whatever the organism studied; row order is not kept.

Genes (22): MCL1 NFKB2 KLF5 BLM SREBF1 NOTCH1 MTOR MYCBP2 MYC JUN RBX1 MED13 SKP1 HSF1 STYX TP53 FBXW7 CUL1 MED13L CCNE1 AURKA FBXO45
Column: 12943_2022_Article_1548.nxml--Factor
Caption: many proteins with key functions in the regulation of cell cycle progression [117] (Table **4**)  Targets of FBXW7SKP1↑MYCCUL1CCNE1NOTCH1FBXW7JUNMCL1SREBF1RBX1STYXMED13KLF5MED13LTP53MYCBP2NFKB2FBXO45MTORAURKAHSF1BLM

Paper: PMC8962602
